Gene lists read by software from the paper's tables and supplementary files (Rummagene). Names were converted to human gene symbols, whatever the organism studied; row order is not kept.

Genes (75): ABCA12, ACE2, ALPP, ANGPTL1, AQP7, BTNL8, CA1, CA9, CABP1, CALB1, CDH17, CDHR2, CLDN10, CLDN2, CMYA5, CPS1, CR1L, CXCL17, CYP2C18, CYP4F12, CYP4F22, DCC, DMBT1, EHD3, EPHX3, FBXL22, FXYD2, GATA3, HBA2, HBB, HEMGN, HMCN1, HMSD, HSPA6, IBSP, IGFBPL1, IL1A, KCNN2, KRT1, LGALS2, LGI2, LPL, MATN2, MGAM2, MYO7B, NAPSA, NKD1, OLFM1, OLFM4, ONECUT2, OTOF, PIK3C2G, RADX, RARRES1, RASL11B, RBP1, SACK1A, SCIN, SERHL2, SERPINB2, SLC45A2, SLC9A3, SMC1B, SPAG17, SPESP1, SPINK5, SPOCK2, SPRR1B, STK31, SYCP2, TCN1, TG, TGFB2, TRIM31, TUBB1
Column: ccr-24-0427_supplementary_table_s6_suppts6.xlsx-Sheet1-Unnamed_2

Paper: PMC11831103
